Paper: PMC4941284 (part 2 of 2)
Source: Rummagene, which extracts columns of genes from supplementary tables. Genes are given as human symbols even where the study used another organism, and not in the table's order.

Column: oncotarget-07-15885-s002.xls-Radix_Astragali-Symbol
Caption: our previous study [34], putative targets of WTD were predicted using the drugCIPHER-CS [35] (**Supplementary Table S1**)
Genes (818): A2M AADAT AARS1 AARS2 ABAT ABCA3 ABCA6 ABCB1 ABCC1 ABCC5 ABCG2 ACACB ACAT1 ACHE ACO2 ACOX1 ACP1 ACP3 ACP5 ACSL4 ACSS2 ACTA1 ACTR3 ACVR1 ACVRL1 ACY1 ACY3 ADA ADAM33 ADCY1 ADCY2 ADCY5 ADI1 ADK ADRA1A ADRA1B ADRA1D ADRA2A ADRB1 ADRB2 ADRB3 ADSS1 ADSS2 AGTR1 AGTR2 AGXT AGXT2 AHCY AHR AK2 AKR1A1 AKR1B1 AKR1C2 AKR1C3 AKR1D1 AKT1 AKT2 ALAS1 ALAS2 ALB ALDH18A1 ALDH1L1 ALDH2 ALDH3A2 ALDH5A1 ALDH7A1 ALDOB ALPL AMBP AMT AMY2B ANPEP ANTXR2 ANXA1 APCS APOA2 APOH AQP1 AQP4 AR ARAF ARF6 ARG1 ARG2 ARPC2 ASL ASNS ASPA ASPH ASRGL1 ASS1 ATIC ATOX1 ATP1A1 ATP5F1A ATP5F1B ATP5F1C ATP5F1D ATP6V1B2 ATP6V1C1 ATP7A ATP7B B3GAT1 BAAT BAG1 BCAT1 BCAT2 BCHE BCL2 BDKRB2 BHMT BMP2 BPI BTK C1QA C1QB C1QC C1R C1S CA12 CA8 CAD CALCR CALR CAMK1D CAMP CARS1 CASP1 CASP7 CBS CCL20 CCND1 CCR5 CCT3 CD2 CD209 CD3D CD4 CD80 CD86 CDA CDC25B CDK1 CDK4 CDK6 CDK7 CDK8 CDK9 CEL CEPT1 CES1 CFD CFL1 CGA CHAT CHD1 CHDH CHI3L1 CHKA CHKB CHM CHRM1 CHRM2 CHRM3 CHRM5 CHRNA1 CHRNA2 CHRNB1 CHRNB2 CHRNB4 CHRND CHRNE CHRNG CHUK CKB CKM CKMT2 CKS1B CLEC3B CLK1 CLPS CNR1 CNR2 COL3A1 COMT COX4I1 COX5A COX5B COX6B1 COX6C COX7A1 COX7B COX7C COX8A CP CPT1A CPT2 CRABP2 CRAT CREB1 CREBBP CRH CROT CSF3R CSK CSNK1G2 CTDSP1 CTH CTNNA1 CTNNB1 CTNS CTPS1 CXCR1 CXCR4 CYB5R1 CYB5R3 CYC1 CYGB CYP11A1 CYP17A1 CYP19A1 CYP1A1 CYP24A1 CYP27B1 CYP2A6 CYP2B6 CYP3A4 CYP3A7 CYP4B1 CYP51A1 DARS1 DARS2 DBI DCN DCPS DCXR DDC DDX39B DDX6 DGKG DHCR7 DHFR DHRS11 DLD DMC1 DNASE1 DNMT1 DPH5 DPP6 DUT DYRK1A EARS2 EDNRA EDNRB EEA1 EEF2 EGFR EGLN1 EGLN3 EIF2S3 ELANE ELN ELSPBP1 ENO3 ENOPH1 EPHA7 ERBB2 ERO1B ESD ESR1 ESR2 ESRRA ESRRG ETFDH F10 F11 F2 F2R F3 F9 FABP1 FABP6 FARS2 FARSA FCER1A FCGR2A FCGR2B FCGR3A FCGR3B FDPS FECH FGA FGB FGF9 FGFR1 FGFR3 FGFR4 FGG FHIT FKBP1A FKBP4 FLT1 FNTB FPR1 FXYD2 FYN GAD1 GAPDHS GART GBA1 GCAT GCDH GCGR GCH1 GDF5 GET3 GFER GFPT2 GFRA1 GHRHR GLA GLDC GLO1 GLP1R GLRA2 GLRA3 GLRB GLT6D1 GLYAT GLYATL1 GM2A GNAI1 GNAS GNAT1 GNGT1 GOT1 GOT2 GPD1 GPT GPT2 GPX4 GRB2 GRIA2 GRIN2B GRIN2C GRIN3B GRK2 GRK3 GRM2 GRM8 GSN GSPT1 GSS GSTA1 GSTA2 GSTA3 HAGH HARS1 HBB HCK HDAC1 HDAC2 HDAC3 HDAC4 HDAC7 HDC HGS HIBCH HIF1A HIF1AN HK1 HLA-DQA2 HLCS HMGB1 HMGCS1 HNF1A HNF4G HPN HRH2 HRH3 HSD11B1 HSD17B1 HSD17B11 HSD3B2 HSP90AB1 HSP90B1 HSPA1A HSPA8 HTR4 IARS1 IARS2 IDE IDH1 IDH2 IFNB1 IFNGR2 IGF1R IGF2R IL12B IL1B IL5 IMPDH1 INPP1 INS INSR ISYNA1 ITGAV ITPA ITPR1 JAK1 JUN KARS1 KAT2B KAT5 KCNE1 KCNH2 KCNH7 KCNJ3 KCNJ5 KCNJ6 KCNK3 KCNK9 KDM5D KIF1A KIT KLK6 KRAS KYAT1 KYAT3 KYNU LAP3 LARS1 LCK LCT LDHA LDLR LGALS1 LHCGR LIPF LIPT1 LRP1 LSM6 LSS LTA LTA4H LTF LY96 LYZ MAN1B1 MAP1A MAPK1 MAPK10 MAPK8 MAPKAPK3 MARS2 MASP2 MBL2 MC2R MCFD2 MDH2 MDM2 MDP1 ME2 ME3 MED1 METAP2 MGST2 MME MMP1 MMP13 MMP3 MMP7 MMP9 MOCOS MPO MS4A1 MT-CO2 MT-CO3 MTFMT MTHFD1 MTHFD2 MTHFR MTOR MTR MTTP MVK MYH14 MYH7 MYO1D NAE1 NAGS NARS1 NAT1 NAT2 NCAN NCOA1 NCOA2 NDUFAB1 NDUFB3 NEK2 NFKB1 NFKB2 NGF NISCH NIT1 NMNAT1 NMT1 NOS1 NOS3 NPR3 NPY NQO1 NQO2 NR0B1 NR1H2 NR1H3 NR1H4 NR1I2 NR1I3 NR3C1 NR3C2 NR5A1 NRIP1 OAT OAZ1 OAZ2 ODC1 OGDH OPN4 OPRD1 OPRK1 OPRL1 OPRM1 OTC OXT OXTR P4HB PAEP PAFAH1B1 PAICS PAPSS1 PARK7 PARP1 PARP3 PC PCSK2 PCYT1A PCYT1B PDE10A PDE3B PDE4D PDHA1 PDHA2 PDHB PDK4 PDPK1 PDXDC1 PDXK PDXP PEBP1 PF4 PFKFB4 PGAM2 PGD PGF PGK1 PGM1 PGR PIK3CA PIK3CD PIK3CG PIK3R2 PIK3R3 PIM1 PIN1 PIPOX PKLR PKM PLA2G10 PLA2G1B PLA2G2A PLA2G7 PLAT PLG PLIN3 PLOD2 PLPBP PNLIP PNLIPRP2 PNPO POLA2 PON3 POU5F1 PPA1 PPARA PPARD PPARG PPAT PPIB PPIF PPP1CA PPP2CA PPP2CB PPP2R1A PPP3CA PPP3R1 PPP5C PRDX5 PRDX6 PRKAB1 PRKACA PRKACB PRKCD PRMT1 PRNP PROZ PRSS2 PRTN3 PSMB2 PSMD1 PTGDR PTGIR PTGS2 PTH PTH1R PTK2B PYCR3 PYGB PYGL QPRT RAB5A RAE1 RAF1 RAMP1 RAMP3 RAN RAP2A RARA RARB RARG RB1 RBP2 RBP4 RFC5 RFK RHO RHOA RIDA RNGTT RORA RORB RPL11 RPL23 RPL26L1 RPS6KA1 RPS6KA5 RTCB RTN4R RXRA RXRB RXRG RYR1 S100A11 S100A2 S100A4 S100P SAR1B SCLY SCN10A SCN1A SCN4A SCN5A SCN9A SDHA SDHB SDHC SDHD SDSL SEC14L2 SELE SELP SEPSECS SERPINA5 SERPINA7 SERPINB5 SERPINB6 SERPINC1 SERPIND1 SERPINE1 SFTPD SGK1 SGPL1 SHBG SHMT1 SHMT2 SIGLEC1 SIGLEC7 SIRT3 SLC12A4 SLC12A5 SLC15A1 SLC15A2 SLC16A1 SLC16A10 SLC16A2 SLC16A3 SLC16A5 SLC16A6 SLC16A8 SLC1A1 SLC1A4 SLC1A6 SLC22A5 SLC25A12 SLC25A13 SLC25A2 SLC25A20 SLC25A4 SLC25A5 SLC25A6 SLC36A1 SLC3A1 SLC44A1 SLC44A2 SLC44A4 SLC51A SLC5A7 SLC6A4 SLC6A5 SLC6A8 SLC7A1 SLC7A11 SLC7A4 SLC7A8 SLC8A1 SLCO1A2 SLCO2A1 SLCO3A1 SMAD2 SMARCA5 SMO SMPD3 SNRPA SNU13 SOAT1 SOAT2 SOD1 SPTLC1 SRC SRM SRR STAT5B STK17B STMN4 STS SULT1E1 SULT2A1 SULT2B1 SUMF2 SV2A SYT1 TACR1 TAOK2 TAP1 TARS1 TAT TF TGFB1 TGFBR1 TGM4 THBD THBS1 THNSL1 THRA THRB TLR4 TNFRSF1A TNFRSF1B TNNC1 TNNC2 TOP1 TOP2A TOP2B TP53 TRAPPC2 TRDMT1 TRIM13 TTPA TTR TUBA1A TUBA1B TUBA4A TUBB1 TUBB2B TUFM TYMS UBA1 UBB UBE2D2 UCKL1 UGT2B17 UMPS UQCR10 UQCRC1 UQCRC2 UQCRFS1 UQCRQ VARS1 VCAN VCP VDAC1 VDR VIM VLDLR WAS XIAP YES1 ZAP70

Column: oncotarget-07-15885-s002.xls-Radix_Glycytthizae-Symbol
Caption: our previous study [34], putative targets of WTD were predicted using the drugCIPHER-CS [35] (**Supplementary Table S1**)
Genes (1470): A2M AADAT AANAT AARS1 AARS2 AASS ABAT ABCA1 ABCA3 ABCA6 ABCB1 ABCB4 ABCB8 ABCC1 ABCC3 ABCC5 ABCG2 ABL1 ACAA1 ACACA ACACB ACADSB ACAN ACAT1 ACAT2 ACCS ACE2 ACHE ACO2 ACOT13 ACOX1 ACP1 ACP3 ACP5 ACSL3 ACSL4 ACSS2 ACTA1 ACTR2 ACTR3 ACVR1 ACVRL1 ACY1 ACY3 ADA ADAM17 ADAM28 ADAM33 ADAMTS5 ADCY1 ADCY2 ADCY5 ADCYAP1 ADH1A ADH4 ADH6 ADH7 ADI1 ADK ADORA1 ADORA2A ADRA1A ADRA1D ADRA2A ADRA2B ADRA2C ADRB1 ADRB2 ADRB3 AFG3L2 AGTR2 AGXT AGXT2 AHCY AHR AK2 AKR1A1 AKR1B1 AKR1C1 AKR1C2 AKR1C3 AKR1D1 AKT1 AKT2 ALAD ALAS2 ALB ALDH18A1 ALDH1A1 ALDH1A2 ALDH2 ALDH3A1 ALDH3A2 ALDH4A1 ALDH5A1 ALDOA ALDOB ALKBH2 ALOX15 ALOX5 ALPL ALPP AMBP AMD1 AMHR2 AMPD1 AMY2A AMY2B ANG ANPEP ANTXR2 ANXA1 ANXA3 ANXA5 AOC1 AOX1 APCS APEX1 APOA2 APOE APOH APOM APP APRT AQP1 AQP4 AR ARAF ARF1 ARF6 ARG1 ARG2 ARPC2 ARPC5 ARSA ART1 ASGR2 ASIC1 ASIC2 ASL ASNS ASPA ASPH ASRGL1 ASS1 ATIC ATOX1 ATP1A1 ATP5F1A ATP5F1B ATP5F1C ATP5F1D ATP6V1A ATP6V1B2 ATP6V1C1 ATP7A ATP7B ATP8A1 AURKA AURKB AVPR1B AXIN1 AZGP1 B2M B3GAT1 BAAT BACE1 BAG1 BBOX1 BCAT1 BCAT2 BCHE BCKDK BCL2 BGLAP BHMT BMP2 BPHL BPI BST1 BTK C1QA C1QB C1QC C1R C1S C8G CA12 CA2 CA8 CA9 CACNA1A CACNA1B CACNA1C CACNA1F CACNA1H CACNA1I CACNB1 CACNB2 CACNB3 CACNB4 CAD CALCR CALR CALY CAMK2A CAMK2B CAMK2G CAMP CANT1 CANX CAPN1 CAPNS1 CARS1 CARS2 CASK CASP1 CASP3 CASP7 CAST CAT CBS CCKAR CCL2 CCL20 CCL8 CCNA2 CCND1 CCT3 CD1A CD2 CD209 CD247 CD33 CD3D CD3E CD3G CD4 CD46 CD55 CD59 CD80 CD86 CDA CDC25B CDH5 CDIPT CDK1 CDK15 CDK16 CDK2 CDK4 CDK5 CDK5R1 CDK6 CDK7 CDK8 CDK9 CDO1 CEACAM1 CEACAM5 CEL CES1 CFB CFL1 CGA CHD1 CHEK1 CHI3L1 CHM CHRFAM7A CHRM1 CHRM2 CHRM3 CHRM4 CHRM5 CHRNA1 CHRNA2 CHRNA3 CHRNA4 CHRNA5 CHRNB1 CHRNB2 CHRNB4 CHRND CHRNE CHRNG CHUK CKM CKS1B CLCN2 CLCNKA CLK1 CLPS CMA1 CMAS CMPK1 CNR1 CNR2 COL1A1 COL1A2 COL2A1 COL3A1 COMP COMT COPG1 COX4I1 COX5A COX5B COX6C COX7A1 COX7B COX7C COX8A CP CPA1 CPB1 CPE CPQ CPT1A CPT2 CRABP1 CRABP2 CREB1 CREBBP CRH CROT CRP CRYZ CS CSF1R CSF2RA CSF3R CSK CSNK1G1 CSNK1G2 CSNK1G3 CTDSP1 CTH CTLA4 CTNNA1 CTNNB1 CTPS1 CTRB1 CTSB CTSD CTSF CTSG CTSH CTSL CXCR1 CXCR4 CYB5B CYB5R3 CYC1 CYGB CYP11A1 CYP11B1 CYP11B2 CYP19A1 CYP1A1 CYP1A2 CYP1B1 CYP24A1 CYP27B1 CYP2A6 CYP2B6 CYP2C8 CYP2C9 CYP2E1 CYP2J2 CYP2R1 CYP3A4 CYP3A43 CYP3A5 CYP3A7 CYP4B1 CYP51A1 CYTH2 CYTH3 DAO DAPP1 DARS1 DARS2 DBH DBI DCN DCPS DCXR DDAH2 DDC DDR1 DDX39B DDX6 DECR1 DGKA DGKD DGKG DGUOK DHCR7 DHFR DHFR2 DHODH DHPS DHRS11 DHRS4 DLAT DLD DLG4 DMC1 DMPK DNASE1 DNMT1 DNPEP DNTT DOT1L DPH5 DPP6 DRD5 DSTN DUSP23 DUSP6 DUT DYRK1A EARS2 ECE1 ECH1 ECI2 EDNRA EEA1 EEF2 EFNB2 EGF EGFR EGLN2 EGLN3 EIF2S3 ELANE ELN ELSPBP1 ENO3 ENOPH1 ENPEP EPHA7 EPHB2 EPRS1 EPX ERBB2 ERI1 ERN1 ESR1 ESR2 ESRRA ESRRG ETFDH F13A1 FAAH FABP1 FABP3 FABP4 FABP6 FABP7 FADS1 FAH FARS2 FARSA FARSB FASN FCER1A FCER1G FCGR2A FCGR2B FCGR3A FCGR3B FDPS FECH FFAR1 FGA FGB FGF2 FGF9 FGFR1 FGFR2 FGFR3 FGFR4 FGG FHIT FKBP1A FKBP1B FKBP3 FKBP4 FLT1 FLT3 FLT4 FNTA FNTB FOLH1 FPGS FPR1 FSHR FST FURIN FXYD2 FYN G6PD GAA GABBR2 GABRB1 GABRB2 GABRB3 GABRD GABRE GABRG1 GABRG2 GABRG3 GABRR1 GABRR2 GABRR3 GAD1 GAD2 GAPDHS GART GATB GBA1 GCDH GCGR GCH1 GCK GCLC GCLM GDF5 GET3 GFPT2 GFRA1 GGACT GGPS1 GHRHR GJA1 GLA GLO1 GLP1R GLP2R GLRA2 GLRA3 GLRB GLRX2 GLS GLS2 GLT6D1 GLUD1 GLUD2 GLUL GLYAT GLYATL1 GM2A GMPS GNAI1 GNAS GNAT1 GNB1 GNG2 GNGT1 GNMT GOT1 GOT2 GP9 GPHN GPI GPT GPT2 GPX1 GPX2 GPX4 GPX7 GRB2 GRIA1 GRIA2 GRIA3 GRIA4 GRID1 GRID2 GRIK1 GRIK2 GRIK3 GRIK4 GRIK5 GRIN1 GRIN2A GRIN2B GRIN2C GRIN2D GRIN3A GRIN3B GRK2 GRK3 GRM1 GRM2 GRM3 GRM4 GRM7 GRM8 GSK3B GSN GSPT1 GSR GSS GSTA1 GSTA2 GSTA4 GSTK1 GSTP1 GUCA1A GUSB GZMB HADHA HAGH HAL HAO1 HARS1 HBB HBG1 HCK HCN2 HCRT HDAC1 HDAC2 HDAC3 HDAC4 HDAC6 HDAC7 HDAC8 HDAC9 HDC HEXB HGS HIBCH HIF1A HIF1AN HLA-DQA2 HLCS HMGB1 HMGCL HMGCR HMGCS1 HMOX2 HNF1A HNF4A HNF4G HPGDS HPRT1 HRAS HRH2 HRH3 HRH4 HS3ST3A1 HSD11B1 HSD17B1 HSD17B11 HSD17B7 HSD3B2 HSP90AB1 HSP90B1 HSPA1A HSPA5 HSPA8 HSPG2 HTR1A HTR1B HTR1D HTR1F HTR2A HTR2B HTR2C HTR3A HTR4 HTR6 HTR7 IARS1 IARS2 ICAM1 IDE IDH1 IDH2 IDH3A IDH3G IDI1 IDO1 IFNAR1 IFNAR2 IFNB1 IFNG IFNGR2 IGF1 IGF1R IGF2R IGFBP7 IKBKB IL11RA IL12B IL1B IL1R1 IL2RA IL2RG IL3 IL5 IL6 IL6R IMPA1 IMPA2 IMPDH1 IMPDH2 INPP1 INS INSR IRAK1 IRAK4 IRS1 ISG20 ISYNA1 ITGA4 ITGAL ITGAV ITGB1 ITGB2 ITGB3 ITPA ITPKA ITPR1 JUN KARS1 KAT2A KAT2B KAT5 KCND2 KCND3 KCNE1 KCNH2 KCNJ3 KCNJ5 KCNJ6 KCNK1 KCNK3 KCNK9 KCNMA1 KCNN2 KCNN3 KCNN4 KCNQ1 KCNQ2 KDM5D KDR KIF1A KIF5B KIT KLK1 KLK7 KRAS KRT7 KRT8 KYAT1 KYAT3 KYNU LALBA LAP3 LARS1 LARS2 LCK LCMT1 LCMT2 LCN2 LCT LDHA LDHAL6B LDHB LDLR LGALS1 LGALS2 LGALS3 LGALS9 LHCGR LIAS LIG3 LIPF LIPT1 LMAN1 LPL LRAT LRP1 LRP2 LSM6 LSS LTA4H LTC4S LTF LY96 LYN LYZ M6PR MAN1B1 MAN2A1 MAOA MAOB MAP2 MAP2K1 MAPK1 MAPK10 MAPK12 MAPK14 MAPK8 MAPK9 MAPKAPK2 MAPKAPK3 MASP2 MAT1A MAT2A MB MBL2 MC2R MCAT MCFD2 MDH1 MDH2 MDM2 MDP1 ME1 ME2 ME3 MED1 MERTK MET METAP1 METAP2 MGAM MGST2 MIF MIP MME MMP1 MMP10 MMP13 MMP14 MMP17 MMP2 MMP24 MMP26 MMP3 MMP8 MMP9 MOCOS MPO MR1 MS4A1 MS4A2 MSRA MSRB1 MSRB2 MT-CO2 MT-CO3 MT-ND2 MT-ND5 MTHFD1 MTHFR MTNR1A MTNR1B MTOR MTTP MVK MYH11 MYH14 MYH7 MYL6B MYO1D NADSYN1 NAE1 NAGA NAGK NAGS NAMPT NARS1 NARS2 NAT1 NAT2 NCAN NCOA1 NCOA2 NCOA5 NCR1 NDUFAB1 NDUFB10 NDUFB3 NDUFB7 NDUFC2 NDUFS1 NDUFS6 NDUFV2 NEK2 NEU1 NFE2L1 NFKB1 NFKB2 NFS1 NISCH NIT1 NMNAT1 NMT1 NOS1 NOXO1 NPPB NPR1 NPR2 NPR3 NPY NPY2R NQO1 NQO2 NR0B1 NR1H2 NR1H3 NR1H4 NR1I2 NR1I3 NR3C1 NR3C2 NR5A1 NRIP1 NRP1 NSF NTSR2 NUDT9 OAS1 OAT ODC1 OGDH OGFOD1 OGFOD2 OMP OPLAH OPN4 OPRD1 OPRK1 OPRL1 OPRM1 ORM1 OTC OXCT1 OXT OXTR P2RY12 P2RY2 P3H1 P4HA1 P4HA2 P4HB PAEP PAFAH1B1 PAFAH1B3 PAH PAICS PAM PAPOLA PAPSS1 PARK7 PARP1 PARP2 PARS2 PC PCK1 PCSK1 PCSK2 PCYT1A PDC PDE10A PDE11A PDE1A PDE3A PDE3B PDE4A PDE4B PDE4C PDE4D PDE5A PDE6G PDE6H PDE9A PDGFRA PDHA1 PDHA2 PDHB PDK4 PDPK1 PDXK PDXP PEBP1 PECR PF4 PFKFB4 PFN1 PFN2 PGAM2 PGD PGF PGGT1B PGK1 PGLYRP3 PGM1 PGR PHGDH PHYH PIK3C3 PIK3CA PIK3CD PIK3CG PIK3R1 PIK3R2 PIK3R3 PIM1 PIN1 PIPOX PITPNA PKIA PKLR PKM PLA2G10 PLA2G1B PLA2G2A PLA2G2D PLA2G4A PLA2G6 PLA2G7 PLAU PLCD1 PLCL1 PLD1 PLD2 PLEKHA1 PLIN3 PLK1 PLOD1 PLOD2 PLOD3 PLPBP PNLIP PNLIPRP2 PNP PNPO POLA1 POLA2 POLE2 POLK POMC PON1 PON3 POU5F1 PPA1 PPARA PPARD PPARG PPAT PPBP PPCDC PPIB PPIF PPIG PPP1CA PPP1CC PPP2CA PPP2CB PPP2R1A PPP2R2A PPP2R5C PPP3CA PPP3R1 PPP3R2 PPP5C PPT1 PRDX2 PRDX5 PRDX6 PREP PRKACA PRKACB PRKAR1A PRKAR2B PRKCA PRKCB PRKCD PRKCI PRKCQ PRMT1 PRNP PROC PROCR PROS1 PRSS1 PRSS2 PRSS8 PRTN3 PSAP PSMA1 PSMA2 PSMA3 PSMA4 PSMA5 PSMA6 PSMA7 PSMB1 PSMB2 PSMB3 PSMB4 PSMB5 PSMB6 PSMB7 PSMD1 PSMD2 PSPH PTGDR PTGER1 PTGER2 PTGER3 PTGFR PTGIR PTGR1 PTGS1 PTGS2 PTH1R PTK2B PTPN1 PTPRB PTPRE PTS PUM1 PVR PYCR3 PYGL QDPR QPCT QPRT RAB11A RAB5A RAB7A RAB8B RAB9A RABGGTA RABGGTB RAC1 RAD51 RAE1 RAF1 RALA RAMP1 RAMP2 RAMP3 RAN RAP1GAP RAP2A RARA RARB RARG RB1 RBP1 RBP2 RBP3 RBP5 RCVRN RDH11 RDH14 RDH5 RDX REG1A REN RENBP RET RETN RFC5 RHEB RHO RHOA RHOB RIDA RLBP1 RNASE1 RNASE2 RNASE3 RNASE4 RNGTT ROCK2 RORA RORB RPIA RPL10L RPL11 RPL15 RPL19 RPL23 RPL26L1 RPL37 RPS6KA1 RPS6KA4 RPS6KA5 RRM2 RTCB RTN4R RXRA RXRB RXRG RYR1 S100A11 S100A12 S100A2 S100A4 S100B S100P SAR1B SAT1 SAT2 SCARB1 SCN10A SCN1A SCN2A SCN3A SCN4A SCN4B SCN5A SCN9A SCNN1A SCNN1B SCNN1D SCNN1G SCPEP1 SCTR SDC2 SDHA SDHB SDHC SDHD SDSL SEC14L2 SEC14L3 SEC14L4 SELE SELP SERPINA6 SERPINA7 SERPINB5 SERPIND1 SETD7 SFTPD SGK1 SGPL1 SHBG SHMT1 SI SIAH1 SIGLEC1 SIGLEC7 SIGMAR1 SIRT3 SIRT5 SKP1 SLC10A1 SLC12A2 SLC12A3 SLC13A1 SLC15A1 SLC15A2 SLC16A1 SLC16A10 SLC16A2 SLC16A3 SLC16A5 SLC16A6 SLC16A8 SLC18A2 SLC19A3 SLC1A1 SLC1A2 SLC1A3 SLC1A4 SLC1A6 SLC1A7 SLC22A3 SLC22A7 SLC23A1 SLC25A10 SLC25A12 SLC25A13 SLC25A18 SLC25A2 SLC25A20 SLC25A22 SLC25A32 SLC25A4 SLC25A5 SLC25A6 SLC29A1 SLC31A1 SLC35D1 SLC36A1 SLC38A3 SLC3A1 SLC44A1 SLC44A4 SLC4A10 SLC4A4 SLC4A5 SLC4A8 SLC51A SLC5A7 SLC6A2 SLC6A3 SLC6A4 SLC7A11 SLC7A2 SLC7A8 SLC8A1 SLC9A1 SLCO1A2 SLCO2A1 SLCO3A1 SLCO4A1 SMAD2 SMARCA5 SMO SMPD1 SMPD3 SMPD4 SMS SNAP25 SNRPA SNU13 SNX3 SOAT1 SOAT2 SOD1 SOD2 SORD SPR SPTBN1 SPTLC1 SPTLC2 SQLE SRC SRM SRPK2 SRR SSTR1 SSTR2 STAT5B STK17B STMN4 STS SUCLA2 SUCLG1 SULT1A1 SULT1B1 SULT1E1 SULT2A1 SULT2B1 SUMF2 SV2A SYT1 SYT2 SYTL4 TACR1 TAOK2 TAP1 TARS1 TARS2 TAS1R2 TAT TBXA2R TBXAS1 TF TGFB1 TGFB3 TGFBR1 TGFBR2 TGM2 TGM4 TH THRA THRB TK1 TLR2 TLR4 TLR7 TLR8 TLR9 TMLHE TNF TNFRSF1A TNFRSF1B TNFSF11 TNFSF13B TNK2 TNNC2 TOP1 TOP2A TOP2B TP53 TPH1 TPMT TRAPPC1 TRAPPC2 TRAPPC3 TRAPPC4 TRAPPC5 TRAPPC6A TRAPPC6B TRDMT1 TREM1 TRIM13 TRPV1 TSHR TST TTPA TTR TUB TUBA1A TUBA1B TUBA1C TUBA4A TUBB1 TUBB2B TUBB4A TUBB4B TUBD1 TUBE1 TUFM TYRO3 UAP1 UBA1 UBB UBE2D2 UBE2K UCK2 UCKL1 UGDH UGT2B17 UNG UPP1 UPP2 UQCR10 UQCRC1 UQCRC2 UQCRFS1 UQCRQ UROD VAMP2 VARS1 VCAM1 VCAN VCP VDAC1 VDAC3 VDR VEGFA VIM VLDLR VTN WARS1 WAS WEE1 XIAP XRCC4 YARS1 YARS2 YES1 YWHAE ZAP70

Column: oncotarget-07-15885-s003.xls-Sheet1-Table_S2_Topological_features_of_74_key_nodes_in_the_network_based_on_the_direct_interactions_between_putative_targets_and_known_RA-related_targets
Caption: see further detailed information on the topological features of the 74 major nodes in **Supplementary Table S2**
Genes (74): ADCY1 ADRB1 ADRB2 ADRB3 AGTR2 AKT1 ALDH1A2 AR CD4 CD80 CD86 CDK7 CHRM3 CHUK CREBBP CTNNB1 ESR1 ESR2 ESRRA FSHR GLP1R GNAI1 GNG2 GRK2 HCK HDAC1 HDAC3 HIF1A HSPA1A HSPA8 IFNG IFNGR2 IKBKB IL1B JUN LCK LHCGR MAPK1 MDM2 MED1 NCOA1 NCOA2 NFKB1 NFKB2 NR1H4 NR1I3 NR3C1 NR5A1 NRIP1 OPRK1 OPRM1 PARP1 PDPK1 PIK3CA PIK3CG POMC PPARG PRKCD PTGIR PTK2B RAF1 RARA RARB RXRA RXRB SMAD2 SRC STAT5B THRA TNF TOP2A TP53 TSHR VDR

Column: oncotarget-07-15885.nxml--Five_herbs_hit_times_orders
Caption: Six major nodes in the herbs-putative targets-known RA targets network (PPAR-γ, NCOA**1**)  Reliabilities of 6 putative WTD targets involved in the pathway of “Role of PPAR-γ Coactivators in Obesity and Thermogenesis” based on their hit times and orders in putative target profileNCOA2NCOA1CREBBPRXRAMED1PPARG
Genes (6): CREBBP MED1 NCOA1 NCOA2 PPARG RXRA
